Paper: PMC9556576
Gene lists read by software from the paper's tables and supplementary files (Rummagene). Names were converted to human gene symbols, whatever the organism studied; row order is not kept.

Column: 41598_2022_22112_MOESM5_ESM.xls-Sheet1-Unnamed_1
Caption: showing adequate OB and DL values (OB ≥ 30%, DL ≥ 0.18) (Supplementary Table **S4**)  Supplementary Information 5
Genes (9): DNMT3B CETP MMP7 COL1A1 MMP9 COL1A2 SPP1 MUC1 MMP2

Column: 41598_2022_Article_22112.nxml--Gene_symbol
Caption: As shown in Supplementary Fig. S**1**  The MCODE scores of hub-genesHIST1H4BMMP2HIST1H2BBMMP9HIST1H4HCETPHPCSF1HIST1H2AIMUC1COL1A2HIST1H2BDTHBS2EEDTHBS1COL1A1ACP5LCN2DNMT3BMSR1LPALIPCPLA2G7SPP1MMP7VLDLRHIST2H3C
Genes (27): COL1A1 MUC1 MMP2 MMP9 PLA2G7 MMP7 MSR1 DNMT3B THBS1 LCN2 H4C2 EED SPP1 LPA THBS2 COL1A2 HP H2AC13 VLDLR LIPC ACP5 CETP H3C14 H4C8 CSF1 H2BC3 H2BC5

Column: 41598_2022_22112_MOESM2_ESM.xls-sheet1-Supplementary_Table_S1_The_different_expression_genes_DEGs_obtained_from_the_GEO_databases_GSE103766_GSE35411_GSE112307_GSE43471_and_GSE35710
Caption: 498 upregulated genes, as shown in the volcano plot (Fig. 2 and Supplementary Table **S1**)  Supplementary Information 2
Genes (699): PKLR OR11H12 GPLD1 FPR3 PLGLB2 SCN2B IQCH H2BC3 FCGBP SPCS2 SFRP2 BCL2L15 LRR1 KIAA0319L ADAMTSL1 SLC28A1 TRPV1 CASR THBS2 RAD1 MCM7 GPR155 TMEM200A GALE GCK OR5F1 RPLP0 ZNF556 P2RX6 ARHGAP27 TNXB CD52 SHOX STC1 CHRNA9 RELT DSC1 TFAP2A HPS4 OR4C15 MFAP2 CAPN10 PACRG FAM216B SERPINI1 KRTAP21-2 BCL2A1 IRGQ LAMP3 CFAP141 CAPSL DIRAS2 CNDP1 UGT1A10 TEC PIP5K1B CBY2 BASP1 TCEAL7 NCEH1 C6 DAO FAXC VWA2 SCD CTSK ORC5 UMOD AMPD3 CYP2B6 RAD54L SLCO1B1 PCOLCE TRIM6-TRIM34 MARS2 ENHO STMN2 RIOX2 C9orf85 RAB27B MELK INKA2 PML ERI3 BAHD1 PMEPA1 COL14A1 MUC1 SDCBP2 ROPN1B TUBGCP6 ADGRG3 RMI1 SEC31B LOC391322 GRAMD2A CPXM1 OR52J3 SPATA12 DRAXIN RFX3 MMP23B NIPSNAP3A RBM4 PAIP1 RTEL1 TRPV6 KIF3A RDH12 OLFM4 UMODL1 KLK2 HLA-DQA2 LALBA VCX2 PRB2 UNC45A CPZ VASH2 ABCA7 AMY2A ZIC2 FBXO40 FKBP10 GPR15 TMPRSS11D APBA1 NFASC FRMD7 NDST4 ATP4B OR14K1 KDM4D DNAAF4 SLC5A4 TCOF1 LLGL2 OR10AG1 SNX9 IRGC SPTA1 TEX36 STK16 SDC1 SENP8 MPZL2 C1QTNF3 UGT1A9 C10orf90 UNC13C VPS13B ELOVL6 CDH7 SCIN KRT2 BCL2L11 DPP4 DEFB108B DNMT3B TRIM62 FBXO10 MAGEC3 H4C2 KRTAP10-8 SLC4A8 S1PR3 MYLK3 AZGP1 KANK4 AGFG2 PSG4 CCDC149 CHIT1 GH2 NR4A3 UGT8 CCR7 COL1A2 CLDN10 TBC1D3C CELA2A ZMAT1 LAMB3 CISH EFCAB13 ZGPAT PCDH11Y MARVELD3 RBM43 GFRA3 MGAT4C MCHR2 MKI67 WNK1 SMTN CRB3 HS3ST5 KLHL31 UBTF LHX9 ATP13A3 PIP CATIP LAT2 RUBCNL CES1 H4C8 LBX1 LANCL3 ITGBL1 GJB3 PPP1R1C FRMD6 DNAH17 MICAL3 TP53I11 PKP1 PPEF2 C16orf46 ALCAM UFD1 PCDHGB6 PRSS55 ITGB2 CAMK4 ARL5B KRTAP6-1 DEFB106A OTOF ANAPC11 PANX2 ACP5 PCDH11X NPNT LAD1 TSPY2 FAP PLCL1 INTS6L DYNC2LI1 PCLO DENND2B ZNF114 DDI1 UTF1 PRB1 BDNF CPXCR1 SP3 ING5 GTF2I CSN1S1 FABP1 JRK C20orf173 CETP ZNF117 ACVR2B CSF1 CYP19A1 MYT1L EED USP54 CTHRC1 FAM9A PLEKHA8 MEGF9 ANKRD36 DLG3 LFNG RGPD4 EXD1 FCHSD1 SPANXN1 PIF1 MYL2 PRSS2 SPATA31A7 FSCB HBD COL21A1 TCF7 CACNB2 SGPP2 VLDLR SYT7 ALOX15B DBNDD1 ERICH5 KLK15 LRRC17 CYP2F1 TLL2 CA3 PARG ZNG1F INSL6 CHST6 PPY TEKT5 FASN CYFIP1 IFNA13 PDCD1LG2 SCRG1 TSC22D3 GALNT5 FOXD4L3 ACSL4 TNFRSF19 PRDM1 OR2B3 FRG2B DHX40 BLID USP6NL GRB10 RASSF2 ETV4 SFRP4 OR5K2 NDUFA5 BCAS1 FADS1 HHIP CADPS TMEM63C GCNT2 IL4R DEPDC7 CCDC144A GPRIN1 GDA CD9 ADSS1 MSR1 HOXB6 SSX3 NUP50 SRC SMN1 ARHGEF39 KIF9 PPIL3 TOMM40L CILP2 GRHL2 CCL20 NKPD1 USH2A MMP7 NUDT4B SLC2A5 SCGB1C1 TBC1D1 NR2E3 OR10H4 GSX1 TRPM8 ANKRD7 PTPN5 PIK3CA FAM3D STAR PCDH9 UBASH3A PBLD PDZRN4 FAT2 AHNAK2 MRM1 GNLY TCF12 NUDT21 BRDT NBPF3 DEFB103B UTS2R USP32 LRIT2 BCL7A LIPC RASGRP2 ACLY OR7A10 OR10A4 KRT19 PRAMEF4 ATP2B2 C5AR2 SLC26A6 E2F8 CHRNB3 C10orf95 KCNS1 BTN1A1 PENK TMEM139 SLC23A2 THBS1 TTC21B FNDC1 BCL2L10 PDF ABCC1 TMCO2 PPP1R27 CDC14A ISLR TSPAN5 CACNG6 PRL SLC18A3 HSD17B3 OTUD7A FCRL3 IQCB1 OR6C70 YPEL4 SPESP1 LETM2 EPHA8 KEAP1 RLN1 FXYD2 FBP1 INPP5A SAMD13 RHOF SPP1 OR52E2 H3C14 MAP2K3 HDGFL1 CHI3L1 TTC24 LRRTM1 NEU4 PCDHGB2 PCDH10 COMP FAM47C ANO7 PLEKHG5 PLPPR4 MMP8 CSAG3 TFEC PLXNA2 POU5F1B KIF27 KCNMB3 SSC4D DUSP15 PLA2G7 UBE3D OR51V1 NOTO WNT10A ERMN OGN ADD2 FCGR3A AQP9 CSH1 OR8A1 FBLN7 YIPF5 LCN2 IQCF1 ZFYVE9 RAB33A NANOS1 ART5 ODR4 ATXN2L ACOT12 PPM1E GRIP2 MTCL1 ACTL10 RGS3 MAML1 OR1S1 UCHL1 KDM5D IL33R RUMY4 DNAH14 KRTAP5-4 SIAH1 BICD1 TM4SF19 PTER TRIM48 PDGFRL LHFPL7 PGBD2 NBR1 H2AC13 GDNF APOL3 EGFL6 VSX2 PIEZO2 LCE2C ALAS2 OR3A3 TXNRD3 ARAP1 LYPD4 CLTB MMP9 ARL10 BCKDHB HOXA7 GPR158 PIGR HP HYDIN SLC22A12 PRM3 CCR1 TACR2 G6PC2 MEFV BBOX1 DNAH10 SPAG11B LRSAM1 INSRR AGR3 ASCC3 CYP2C18 BEND3 CELF3 PSG1 NETO1 PHACTR3 APOL4 TMEM202 DHX57 BCAS4 ZNF749 EML5 KRT14 GLT8D2 MMP2 KRTAP12-3 LRCH1 ROBO2 MYF6 UNC93A HAND1 OPRL1 PLSCR5 ACHE ADAM12 OR3A2 ALKAL1 ZAP70 MB DZIP1 NUP58 TLX2 SNCB DMXL1 POU3F1 FOXB2 MAP3K19 IGDCC4 RPAP3 SMOC2 KCNC2 IL24 MECOM METAP1D OR1M1 KCNJ15 RHCE ZBTB10 HS6ST2 SPDEF HRG RMP64 RHCG GPR87 TADA3 MS4A6E ATP6V1C1 ARHGEF10L SFRP5 OR1L6 COL1A1 OR5H2 BAG5 SLC7A4 PNPLA3 SLC8A3 CHRDL2 KHK RIC1 PCDHA13 ARHGAP29 KRT6A CCL18 HSPD1 DPP6 LRRIQ1 MRGPRX1 PHACTR4 SPATA31A1 SMAD1 LTF SSX4 PROC CRB1 GLRX2 KRTAP3-1 B3GALT5 FBXO9 LUZP4 WSCD2 CERKL TRIM10 BPIFB6 RUNX1 GRM3 SEBOX OR2W1 FOXG1 PLAG1 H2BC5 PALD1 CRCP KCNK2 DLK1 SF1 CILP PRG4 KRT5 CCDC34 DIPK2B PCP2 HMCN1 RPS6KA5 MOBP LIMD1 PIKFYVE NQO1 CCER1 CYP4Z1 CCKBR SLC25A53 CLEC4M TNFRSF11B CCL1 MAZ EGR2 DEFB119 MYH8 SYNPR PSG11 GRM7 HIGD2B SLC28A2 CRYGD CSAG1 PAX3 FAM187B TNMD ERBB3 PAGE5 KRT85 ATP2A1 FIP1L1 LIMK1 GRK4 SARDH COL6A6 SRD5A2 AFF3 GJC3 DICER1 EYA1 CSAG2 TRIM73 CIMIP1 KCNJ14 HOMEZ IFI30 TRAPPC2 INPP5J TREM2 GYS2 NLGN4X ASMT LPA ATP2B3
